Paper: PMC6472943 (part 1 of 3)
Gene lists read by software from the paper's tables and supplementary files (Rummagene). Names were converted to human gene symbols, whatever the organism studied; row order is not kept.

Column: main.nxml--Target
Caption: CD45CD3CD8CSF1RCD169CD163CD56CCR2
Genes (7): CSF1R, NCAM1, CD163, SIGLEC1, CD8A, CCR2, PTPRC

Column: mmc2.xlsx-DEG_BrCA_TEMO_vs_Mo-Table_S1_related_to_Figure_1
Caption: compared with Mo (543 upregulated and 322 downregulated; false discovery rate [FDR] ≤ 0.05, **Table S1**)  Table S1. TEMo RNA Seq Data and Signature, Related to Figure 1
Genes (660): HS3ST1, EHD1, ACKR3, TRIM16, MIA2, SLC18A1, ZNF717, ZNF439, PLAUR, METTL15, SPINK4, SERTAD1, TRIM5, CPLANE2, TSPOAP1, MAFF, SYT17, FITM2, ADM, SLC15A2, GIMAP5, CSF1, SETBP1, TEX14, CEP70, NRIP3, SYNJ2BP-COX16, APBB2, ZNF569, SFXN2, GRIP1, SMOX, TMEM52B, TTC12, TAMALIN, BMPR1A, MRPS28, PAQR8, NKD1, MN1, ZNF566, SCD, SUV39H2, IFT27, SLAMF8, ZNF510, SDC4, TLE3, SDS, MATCAP2, COL7A1, CCDC30, NMNAT1, ARID5A, FOSL2, ADGRG3, BLNK, ZNF200, ATG2A, SMAD7, NEK11, KAT14, NINJ1, PSD, SLC25A37, KATNAL2, BCAR3, HORMAD1, MED20, ANGPT1, THBS1, IL36R, UST, ZNF283, SMUG1, PANX2, SDC2, PRIMPOL, APOL2, GIMAP7, CTNNB1, JAG1, HSPA1A, SPACA6, TMEM184A, CTTNBP2, ASTL, ZNF28, TRAPPC12, SLX4IP, FAM13A, NUDCD1, ZNF680, PI4K2A, SBDS, CCDC77, NDUFA8, ABCG1, TUBB2A, CCDC102B, IGIP, C14orf119, PIM3, PRR4, JUN, CHM, TRMT13, POC5, PDLIM7, CDCA4, GALK2, POLN, ZNF140, ELP4, PHF1, KBTBD8, TULP2, TACR1, OSM, CD40LG, UAP1, MARCHF3, QSOX1, TNFSF9, CELA2B, OLR1, MALT1, DDIT3, TMEM229B, DPYSL3, ZFP82, GPR180, RARB, CHEK2, SHLD1, GRIN2C, QNG1, TNC, SYN1, MCEMP1, PDE6C, FBXL13, HIF1A, DET1, ZBTB43, CLBA1, FAM227B, EPHA1, MTNAP1, RIMOC1, FAM20C, DCP1B, KLF10, CARD19, RGCC, ZNF331, ARL6, ARHGAP29, TKTL1, SNAI1, ARHGEF26, ERI2, C10orf88, KLHL15, GYPC, WDR27, SNX9, DENND2D, ZRANB3, ARV1, NLRC4, CRYZ, SCML1, GATB, PLEKHG7, ZNF225, EPAS1, CFAP45, RUNDC3B, UPB1, TTLL11, CD180, ZCCHC24, AHCTF1, SLC35A1, MCF2L2, TBC1D32, PDSS2, RMI1, NMNAT3, ITGB1, ZNF268, ZNF573, TMEM250, SHOC1, ZBTB3, ZNF786, ICOSLG, URGCP, RIC8B, FRMD4B, ZFP3, IDH1, NET1, FCER1A, TENT5C, STON2, DOCK4, ARID3B, MGMT, INTS7, STARD4, NFKBIA, RELT, MCM3, KIF5C, ZNF678, SLC10A1, NUDT7, ZNF568, ZNF780B, GPATCH4, GEMIN6, LGMN, NXT1, S100Z, HDHD2, ZNF175, SYNJ2, GIN1, CHKA, TOP1, CEP41, GRIK1, GDAP1L1, AFG2A, ZFPM1, MICAL2, ZNF630, PROX2, ZNF66, ZFP69, GTF2E1, HSD17B4, SLC26A11, TOB1, CXCL8, LONRF3, ACSL3, SLC35F3, FAR2, DUSP2, SLC1A2, GOT1, BCKDHB, TAS1R1, TMEM260, ZNF234, TNFRSF21, NOCT, GUCY1A1, VEGFA, ZNF718, CARMIL1, ZNF366, MTX2, ALG14, PIBF1, TMEM60, ABCA1, FAM114A2, DGCR6, ZNF235, CLHC1, CLYBL, SLC7A5, IER3, RGS18, ZBTB16, CETN3, EHHADH, ATPSCKMT, PDE7B, MANSC1, AARS1, SH3RF3, SLC40A1, ATP8B1, JPT2, TFDP2, ELL2, REM2, DLEU7, TRIM66, MYCL, MEF2D, AK9, MS4A4A, ZNF616, FIRRM, TNS1, LARS1, TRMT1L, HIKESHI, MAPK6, ZNF347, LRRC69, PXDNL, SCRG1, L3HYPDH, WHRN, NR1D1, DUSP6, SLC22A16, TBX19, CLEC1A, DYNLL1, AMZ1, INSL6, ODAD4, STX1A, ASB2, CEP162, ACP6, ADCK1, SLC7A11, ALK, TRANK1, RIT1, ZKSCAN3, TNFRSF12A, ATG4C, GNL1, NR4A3, KCNH7, SLC6A16, SPRED2, URB1, ZNF133, CSRNP1, MARCHF1, MNDA, ADD2, UTP14C, DDX60, ZFAND6, RHBDL3, SPSB1, CTH, FMNL2, LAMB3, TLR5, KHDRBS2, PGBD2, CORIN, EREG, TRIM27, BYSL, FOSL1, ZNF613, CTNNAL1, PLK2, KLHL25, POLA2, DGLUCY, TNNT3, SYT1, KCNRG, IRAK2, MEGF11, REC114, SIK1, BBS10, CDK14, MXRA7, SPIN3, DISP1, RRP1, GPR135, PTPN13, CIITA, SAMD9L, CC2D2A, THRA, RHOH, GABRB1, NAPEPLD, HMGA1, CD83, CRB1, MMS22L, CSTF3, STAU2, RGS14, PPP1R16B, DAAM1, PPARG, SLC2A3, CD69, BHLHE40, ZSCAN20, KCNJ2, PAAF1, JARID2, NCDN, SNTB2, GIMAP1, RNASEL, SULT1B1, SPHK1, SOCS3, ZMYM1, SLC28A3, GIMAP8, ZSCAN5A, TBCK, ABRA, BIN1, CDK5R1, CXCR2, CLEC4F, TENM4, RTP4, CDC42EP2, DNAH7, IPCEF1, PPARD, PRICKLE1, FGFR1, EHD4, CNIH2, AIG1, FOCAD, CEP89, SCUBE3, ZMYND8, LRRC74A, PDE4B, ITGAV, DBT, GABARAPL1, CMKLR1, ZNF850, ISY1-RAB43, SLC35E4, TXNDC11, CPOX, KIAA0825, TSEN2, BBS7, TCEANC2, SKP2, GNA12, DNASE1, SEMA6B, NR4A2, CX3CR1, MBLAC2, KCTD1, BTBD8, SMAD6, IL1R1, ARL4C, IFITM10, TSHR, AVPI1, EIF2B3, OAS1, TMTC3, ZNF184, VPS72, STEAP4, CXXC5, ZNF69, MAPK13, SLC2A1, PKIG, MAP2K6, TMEM116, NUP35, ATP10D, TSPYL2, SMAD3, UNC5A, ZFP64, NOC3L, PMP22, PHOSPHO1, CASP5, EIF2AK3, SPOCK3, TAMM41, TANGO6, CD82, LCLAT1, TBC1D19, GIMAP4, CCDC191, CDKN1A, DDIT4, PMS1, RIPOR2, NSUN6, CDIN1, MELTF, UBE3D, NR4A1, BMP6, TMA16, DEUP1, CROCC2, FTCDNL1, ATF3, PLCD3, CXCL2, RCSD1, ZNF41, PHLDA1, DUSP5, CASP8AP2, ADA, CD163L1, RNF170, ATXN7L1, FARS2, IMPG2, NLN, ZBTB10, SLC30A6, PPARGC1A, NFIL3, ENOX2, MAP3K8, GAPT, RACGAP1, USP36, THBD, DIXDC1, MYLIP, NRG1, KATNBL1, CFAP44, SCYL3, SLC13A4, CDS1, PWWP3A, ZNF792, KLHL9, ANKRD16, ITGB3BP, DEXI, EGR1, WDR49, SNORC, FKTN, MSH2, ZNF623, TRIM71, IGF2BP2, TBC1D4, HVCN1, ABCC5, MPZL2, PCBP3, ZNF594, PLEKHG2, UPP1, STXBP4, ANKRD6, PPP1R15A, SDHAF4, SOWAHD, ABHD17C, PNP, HSD17B7, MTHFD1L, RIOX2, HEATR5A, GPRIN3, RTN1, GAS2L3, GADD45B, LDAH, COA3, POP1, ZC3H12A, PLK3, IRGQ, SATB2, ECT2, SERPINI2, IL10, LMNA, PMEPA1, IRF2, MICALL2, ZFP14, FASTKD1, ZNF518A, IER5, SLC46A3, PRC1, SIRAL1, TTC27, HIGD1C, SLC4A8, NHSL2, EFCAB12, SMARCAL1, C10orf143, RNF152, ID2, SLC25A17, RASGRP3, ARL4A, ST6GAL1, PDIA5, RIGI, HNMT, PDE2A, TNFSF10, FYB1, RHOF, TCOF1, SLAMF7, NARS2, WDR5B, HBEGF, CPEB2, PPIF, GIMAP6, TLDC2, RUNX3, TMEM107, CD109, EMP1, BTG3, PLPP3, ANKRD33B, PTPN7, ADAMTS5, NBPF3, CD200R1, TEX22, ACYP1, KLRD1, PGM5, CCDC61, EGR2, CYP3A5, FIG4, DHRS3, DPH6, SESN2, TMEM217, CCR2, XNDC1N, ZNF583, STAG3, SDCBP2

Column: mmc2.xlsx-DEG_BrCA_TEMO_vs_Mo-Unnamed_1
Caption: compared with Mo (543 upregulated and 322 downregulated; false discovery rate [FDR] ≤ 0.05, **Table S1**)  Table S1. TEMo RNA Seq Data and Signature, Related to Figure 1
Genes (662): VPS72, HSD17B4, DEXI, NLRC4, KLF10, SYNJ2, MATCAP2, TNFRSF12A, ARID3B, SCUBE3, SNAI1, EPAS1, CSTF3, CPOX, ABHD17C, FKTN, ZNF786, FIG4, SESN2, CRYZ, AHCTF1, TSHR, MICAL2, CHEK2, PRR4, TRIM5, ATG2A, NR4A3, ZNF594, CLEC4F, NUP35, ZNF718, ZNF200, CCDC102B, ZRANB3, ZNF678, GRIP1, POLA2, SLC25A17, LONRF3, QSOX1, MPZL2, RACGAP1, GIMAP6, FAM114A2, TSEN2, KCNRG, SLC18A1, BBS10, AK9, AFG2A, CLEC1A, PIBF1, UPP1, OLR1, ABCC5, BBS7, KLHL9, CDKN1A, SPRED2, NFIL3, PTPN7, TTLL11, UBE3D, CTNNB1, MANSC1, MIA2, GOT1, THBD, PDE2A, SDHAF4, ZBTB43, CCDC30, BLNK, KLRD1, SCRG1, PMP22, ADGRG3, ZNF2, INSL6, TLDC2, SERPINI2, PDIA5, GAPT, STARD4, SH3RF3, CEP41, PIM3, KCNJ2, PHLDA1, TRAPPC12, TRIM16, ZNF792, DCP1B, PRIMPOL, FOCAD, FITM2, ZNF283, PLCD3, IER3, ATP10D, ARL4C, SBDS, TMEM107, TTC27, CELA2B, MTHFD1L, ZNF439, FMNL2, RUNDC3B, TMTC3, SOCS3, CYP3A5, TNFRSF21, CFAP44, LDAH, ZFPM1, ACYP1, CARD19, KCTD1, ZNF133, KIAA0825, PTPN13, SNTB2, RNASEL, EREG, PPARGC1A, IQCJ-SCHIP1, FCER1A, ZNF366, KBTBD8, SYNJ2BP-COX16, RIC8B, ITGAV, SLC35E4, STEAP4, TBC1D4, IMPG2, IFITM10, ST6GAL1, RHOF, SCYL3, TFDP2, ATXN7L1, HBEGF, GADD45B, POLN, MNDA, KCNH7, GABRB1, TENM4, PLEKHG7, TRMT1L, CDS1, CSRNP1, DET1, HNMT, NR4A2, FRMD4B, ZFP14, PSD, STXBP4, MCEMP1, ZNF568, SLC30A6, ZNF140, ZCCHC24, IGF2BP2, DIXDC1, CRB1, ZNF680, WDR27, ZMYM1, SIRAL1, SHLD1, ARHGEF26, CLBA1, ANKRD33B, NUDT7, MEGF11, DOCK4, GTF2E1, C14orf119, ZC3H12A, PI4K2A, SMAD3, GIMAP7, EMP1, FIRRM, SNX9, CTNNAL1, PLK3, SLX4IP, GIMAP8, MCM3, MELTF, SLC46A3, IFT27, CSF1, DHRS3, ADCK1, ZBTB16, NRIP3, BTG3, GIN1, ERI2, DGLUCY, UTP14C, CFAP45, MARCHF3, DYNLL1, TSPOAP1, DNAH7, MEF2D, SCD, ZNF566, AVPI1, KHDRBS2, GRIK1, NAPEPLD, SKP2, ZNF225, ZNF717, FAM13A, NARS2, PNP, ELL2, STON2, PLEKHG2, CC2D2A, SHOC1, PPARD, EPHA1, NHSL2, HIF1A, CLHC1, SMUG1, HSD17B7, ZNF623, ATPSCKMT, L3HYPDH, IPCEF1, BYSL, APOL2, TMEM60, RIGI, ZNF41, MICALL2, TEX22, ZBTB10, ELP4, CD82, REM2, DEUP1, SLC6A16, RIT1, SDS, GPR75-ASB3, MMS22L, KIF5C, MTNAP1, SLC26A11, HIKESHI, CD163L1, SFXN2, ZNF616, SDC2, PCBP3, TAMALIN, NXT1, PHOSPHO1, IRGQ, KLHL25, LAMB3, TRMT13, THBS1, AARS1, MCF2L2, BMP6, MED20, GIMAP4, ITGB1, ANGPT1, HDHD2, SIK1, TRIM66, NCDN, UNC5A, SLAMF7, UST, ZNF268, HMGA1, ZFP3, ACP6, PLK2, FOSL2, TANGO6, CCR2, FYB1, CPLANE2, PMS1, CHM, IER5, TBC1D19, CMKLR1, ZNF613, ISY1-RAB43, MBLAC2, GUCY1A1, CTTNBP2, POC5, MN1, GDAP1L1, PAAF1, EHD1, ZFP64, CPEB2, BHLHE40, ABCA1, RTP4, GALK2, SATB2, SDCBP2, LGMN, TMEM250, NKD1, ANKRD16, ODAD4, ZFAND6, PGBD2, GYPC, HVCN1, ABCG1, HSPA1A, NSUN6, TRANK1, SULT1B1, ZNF850, PXDNL, TUBB2A, SLC28A3, PRICKLE1, CIITA, PPP1R16B, SMOX, CDC42EP2, EFCAB12, PPP1R15A, NBPF3, MYCL, SLC22A16, SLC40A1, ACKR3, SLC1A2, PDLIM7, ZNF573, DUSP2, VEGFA, RGS18, PDE4B, HEATR5A, CHKA, DNASE1, EGR1, SLC25A37, C10orf88, CASP5, ZNF518A, CEP162, DLEU7, CDCA4, NR1D1, WHRN, URB1, TMA16, AIG1, MAPK13, TBCK, JAG1, CEP89, LCLAT1, MSH2, NET1, CD109, ABRA, SLC2A3, FAR2, TULP2, GIMAP5, RGCC, RIPOR2, ZNF583, SUV39H2, RRP1, UAP1, NOCT, HORMAD1, ZNF69, TMEM184A, WDR5B, NEK11, SLC4A8, TBX19, TMEM52B, RNF152, CETN3, BCKDHB, IDH1, DBT, SLC2A1, CLYBL, TAMM41, SPIN3, EIF2AK3, ARL6, PDE7B, SPINK4, DENND2D, LRRC74A, CTH, ARV1, DDIT4, CD83, TMEM116, CXCR2, SETBP1, STAU2, RMI1, ZNF184, ZNF28, ZNF331, ASTL, CEP70, SLC35A1, GRIN2C, PROX2, LRRC69, RASGRP3, TRIM71, MTX2, USP36, GNA12, JARID2, CD40LG, SLC35F3, ZNF569, EGR2, ALG14, MS4A4A, LARS1, MAP2K6, FGFR1, STAG3, PPARG, UPB1, BTBD8, RCSD1, PDE6C, NFKBIA, COA3, SAMD9L, RUNX3, AMZ1, MAPK6, TSPYL2, TXNDC11, RHOH, RELT, SNORC, IRAK2, ITGB3BP, TOP1, IRF2, ANKRD6, THRA, GATB, ZMYND8, ZNF175, LMNA, PGM5, SCML1, CD69, APBB2, SLC15A2, PTCD2, GPR135, CCDC191, CASP8AP2, NOC3L, RHBDL3, NR4A1, WDR49, SPACA6, HS3ST1, DAAM1, TEX14, CXXC5, ADA, TAS1R1, MYLIP, S100Z, NUDCD1, ARID5A, POP1, ATP8B1, BCAR3, DDX60, IL10, ENOX2, NLN, RARB, CDK14, FAM156A, IL36R, TMEM229B, BIN1, TRIM27, PAQR8, MRPS28, ICOSLG, SLC30A4-AS1, CNIH2, MALT1, ZNF66, CX3CR1, DPH6, NDUFA8, SMAD6, RNF170, TCOF1, FAM20C, IL1R1, SOWAHD, SMARCAL1, PKIG, STX1A, NMNAT1, INTS7, ACSL3, SYT17, GPRIN3, HIGD1C, TBC1D32, PPIF, TENT5C, IGIP, TMEM217, RIMOC1, URGCP, SYT1, GNL1, FBXL13, QNG1, PLAUR, PMEPA1, SERTAD1, OSM, SYN1, RGS14, ZNF347, DGCR6, C8orf44-SGK3, EHHADH, DISP1, NINJ1, TCEANC2, MAP3K8, KATNBL1, OAS1, RIOX2, ADM, TMEM260, CCDC77, PHF1, SLC7A5, SLC7A11, SLAMF8, TNFSF9, NRG1, KLHL15, PDSS2, ZNF630, ARHGAP29, TACR1, TNNT3, ID2, DUSP5, RTN1, CXCL8, TKTL1, ADAMTS5, ZNF510, SEMA6B, FASTKD1, DDIT3, MARCHF1, SPSB1, ALK, ZNF234, KATNAL2, BMPR1A, FAM227B, CARMIL1, CD200R1, EHD4, TNS1, PRC1, TTC12, ZSCAN20, ZBTB3, FOSL1, SLC10A1, ZKSCAN3, JUN, MAFF, ZNF780B, SLC13A4, EIF2B3, CXCL2, CDK5R1, SPOCK3, TLE3, SDC4, PLPP3, METTL15, FTCDNL1, TOB1, MGMT, GAS2L3, DPYSL3, REC114, SPHK1, C10orf143, MXRA7, GIMAP1, GPATCH4, ECT2, ATF3, GABARAPL1, TLR5, SMAD7, ATG4C, CDIN1, ZFP69, ZFP82, ASB2, GPR180, ZSCAN5A, COL7A1, GEMIN6, CCDC61, ARL4A, FARS2, DUSP6, ADD2, TNC, TNFSF10, PANX2, CD180, CORIN, NMNAT3, ZNF235

Column: mmc2.xlsx-DEG_EnCa_TEMO_vs_Mo-Table_S1_related_to_Figure_1
Caption: compared with Mo (543 upregulated and 322 downregulated; false discovery rate [FDR] ≤ 0.05, **Table S1**)  Table S1. TEMo RNA Seq Data and Signature, Related to Figure 1
Genes (844): SETBP1, SLC4A8, CXCL2, LMTK1, STARD5, DYRK1B, CCRL2, LTBP3, ARHGAP24, TBX19, ARPC5L, DPH6, HORMAD1, RWDD1, AACS, WNT2B, LARS1, KAT14, MINK1, CRYBG3, PHF13, UMAD1, DROSHA, DGAT2, KREMEN1, PON2, CENPP, BEST1, CYSTM1, CD69, ZEB1, ABLIM1, XRCC4, R3HDM2, GLCE, TGIF1, MELTF, SCAND1, CARMIL1, TBC1D16, SCUBE3, CAMK2D, LEPR, UPB1, TAFA2, ABCD4, MTHFD1, TANGO6, RHOBTB1, GALK2, ABCA10, SMAD1, ITGAV, HMG20B, CBLL1, AFG2A, CDK2AP1, DGKG, CELA2B, NAB2, TRMT2B, FRS3, ANAPC2, DUSP7, PTPN4, ZNF573, ZER1, CHD7, SLC40A1, ADAMTS17, PPOX, RGS14, TFCP2, ERRFI1, PPBP, ASB6, ZBTB39, ZNF331, SNX24, RFLNB, SCYL3, KIF20B, APBB2, ORC5, UST, DNAH17, ZNF704, CPLANE1, TRIM5, PGCKA1, MYDGF, EIF2S2, KBTBD8, ZNF687, CDC42EP2, COBLL1, ERI3, ALKBH3, MCF2L2, TLNRD1, TTC27, SPRED1, RSAD2, SLC38A6, PRIM1, MNDA, KLF12, RCE1, KCNJ15, TK1, ZBTB24, TAMM41, ABCD1, WDR49, NR1I3, ANXA4, CD82, XNDC1N, RAD52, SGO2, KPNA2, PDLIM7, RACGAP1, CASP9, RGP1, TREML4, LAMB3, VPS45, ARID5A, CFAP44, BRPF3, MTHFD1L, MOSPD2, ZNF138, GPR35, ADCK1, TMEM255B, DUSP5, PIM2, CD244, IPO11, ATP2A3, SLC27A5, TNFRSF21, CPED1, CPPED1, KCNE1, DHX40, INTS7, CHEK2, VPS50, C5orf58, VPS72, CAMKMT, C10orf88, BCL9, ALK, CNTLN, WDR18, SKAP2, RUNX3, ASCC3, MRPS31, TUFT1, AAMDC, KCNC4, FSD1L, TEFM, IMPG2, SH3BP1, PGS1, AOC2, BHLHE40, ACTR3B, DSE, RETREG1, ADORA2B, HDAC11, GCNT2, ZNF721, TMEM131L, MANSC1, CFAP45, TMEM168, APBB1, KIFC3, BCAT1, LRRC41, SMOX, ARHGAP22, SPATS2L, GATD1, ULK1, DZANK1, RRP1, ODC1, CLEC1B, MARCHF1, LZTS2, MOAP1, OAT, BTG1, DPY30, SDC3, NOCT, USP40, CDIP1, SMTNL1, DBR1, CDKN1A, MPP7, AFG1L, BCAR3, TFB1M, ABHD17B, XAF1, TTC31, IL1R1, FAM89A, NCDN, UBALD2, PIGN, CAD, INPP5A, ZNF701, ESAM, SAMHD1, CEP70, URGCP, RNLS, MYO10, FGFR1, MIEF2, RABGAP1L, POC5, OTUD7A, NDRG2, CBR4, LRRC69, CTTNBP2, TRPM2, ITGAE, DGAT1, DCTN6, SLC35B3, LRP11, AK4, FASTKD4, LHFPL6, FZR1, OSM, ZNF622, SSH1, NEIL3, RAB37, STEAP4, DOCK4, BECN1, TREML2, RNF152, FURIN, INSL6, SNX10, C14orf119, USP13, SCLT1, DEUP1, ZFP3, AMZ2, TMEM64, ELK1, KIAA1328, NR1D1, TNNT3, ANGPT1, TRAPPC12, PRSS12, HVCN1, FAM13A, PMP22, NR4A3, METTL22, UGDH, ERMP1, CSTF3, ATP10D, PPARG, RARG, CX3CR1, CCR2, HNRNPA1L2, CXCR4, ZRANB3, CD1E, ADGRG3, EGR1, STXBP4, CRYBG2, CA2, DNAJC19, AOAH, TTLL11, NLN, NANOS1, ZNF510, TRIM27, CDS1, VDR, TMTC2, C1orf56, STK39, TMEM209, SREBF1, RMI1, ANAPC7, DIO1, TRIM44, FSD2, CD109, TMEM52B, BLNK, ABCG1, SLC25A37, RALGPS1, SLC10A3, CACNA2D4, ANKRD26, SIK1, PSPH, PIGU, MCOLN1, NSUN7, ST6GAL1, C2CD2, PDE4A, ZNF439, CNTF, AUTS2, GARNL3, SMPDL3A, STARD13, CNTD1, FBXO32, TRAPPC14, IDNK, PROCA1, PRKACB, APCDD1, ZXDB, ARL4A, HNMT, SLC25A17, KNDC1, COL7A1, ZNF862, NOPCHAP1, DENND11, YOD1, ZNF678, S100Z, SPATA7, ARRDC2, H2AC21, CLBA1, ZFP64, KLB, MRPL55, TVP23A, POU6F1, TTC39B, ENOX2, TOP1MT, TMEM132A, NINJ1, SLC9A9, TBC1D30, BCL7A, DENND5B, EPN1, PRR4, SNAI1, AIG1, MMS22L, SCARF1, PIBF1, DUT, SAMD9L, PPIF, PHLDA1, MCEMP1, TMTC4, MAP3K8, GRIK1, TFE3, ZNF366, GNAT2, IQCK, PALS2, PRMT7, CASP8AP2, NHSL2, SLC2A3, GBP1, MYOF, SLC2A9, MAPK8IP1, TBC1D4, MNMIP1, BAG3, SYNJ2BP-COX16, PMEPA1, MSRB1, AKIRIN1, TBCK, AKIP1, TTI2, PPARD, TMEM121B, LCLAT1, VEGFA, DNASE1L1, TMEM117, TNFRSF12A, GYPC, NFYA, SYTL3, ABHD17C, JAG1, TMEM60, UBE3B, SCML1, IFT54, BASP1, ACYP2, TMCC3, TPST1, FOLR3, TLDC2, HFE, HOMER3, SMAD6, THRA, TLE1, ZSCAN5A, AKR1E2, METTL15, ATP13A3, FAM185A, PDE2A, C5AR1, SMUG1, ATG4D, GABARAPL1, ADPRH, CD163L1, PLD2, BBS10, POMGNT2, PSMC2, GAPT, DPYSL3, GPX3, ULK2, ARL17A, CD180, CXCL8, GGCT, LPAR1, ARL8A, KATNAL2, HIKESHI, HGF, CNIH1, OAS1, RTTN, PLIN2, PDE4B, KCNIP2, DCAF11, PITPNM2, EPB42, CCDC191, SUV39H2, EMD, DAPP1, IPCEF1, DIXDC1, SPATA2, CFL2, C1orf198, ZPR1, ZNG1C, DDX10, NKD1, TAF1C, QPCTL, RNASEL, PAXIP1, BIN1, ZNF518A, MUTYH, CAB39L, TCF7L1, IRAK2, FADS2, ANO10, DDX60, PIK3IP1, SETD9, NSUN6, HMCES, CXCL16, TLE3, IER3, JAK2, SMARCD1, DEXI, KBTBD7, SLC1A2, COL23A1, POC1A, OTUB2, EOLA2, MESD, TCEAL3, BCL2A1, E2F2, SLC2A1, ZNF319, ATP1B1, NUP37, TNS1, BEX4, RBM38, SRBD1, USP11, DYNC2LI1, SLC35A1, METTL2B, LYAR, SDCBP2, SFXN2, UTP14C, ZNF408, MREG, SEPHS2, AVEN, PTPRO, MICALL2, ARL4C, RDH11, CMKLR1, STX17, MYCL, CLDN15, SCD, ATXN7L1, HNRNPA0, C5, DUSP6, ZFPM1, SMAD7, SLC30A6, MEF2D, JPH4, ITPKC, EML2, MYLIP, SKA2, FCGR2B, CIITA, CPEB2, CYBC1, ZFP90, COPG2, ANKH, BATF3, RIGI, ST6GALNAC6, CYP3A5, PDE7B, FHOD1, RIC8B, DNAJB2, ZNF90, BRI3BP, SLC5A9, PRDM1, AMZ1, ADARB1, GNA13, GIMAP7, SPACA6, USP36, FYB1, KLHL12, LSM14B, PREB, CTNNAL1, L3MBTL4, TAS1R1, OLR1, COA3, DYNLL1, SLC6A16, ZNF235, ARRDC3, HMGA1, THBS1, SLC9B2, PIGM, MBD5, ZNF66, SORCS2, PNPLA4, NECTIN2, OSBPL1A, RGPD8, LMF1, KLF10, ACTN1, NFKBIB, RASGRP3, RAB20, RSPH9, EPHB2, TUBB2A, COA4, RIT1, CAPN8, MAP2K5, METTL4, PI4K2A, CD99L2, LDAH, CLUH, TTC13, GAS2L3, ENG, RAD9B, GIMAP5, CEP72, FRMD4B, FASTKD1, POFUT2, FRMD3, SBDS, CCT2, ZNF569, PLAUR, PRNP, ITGB6, RALA, TMA16, PKIG, ETV3, CD9, TRMT13, PMS1, PPFIA4, XKR8, LACC1, DLGAP1, SYN1, DLG4, HDGFL2, KATNBL1, VAT1, SOWAHC, SH3YL1, CHM, GPBAR1, FOSL2, TRMT11, PLCD3, STAU2, CD151, LLGL1, SLC29A1, ZC3H12A, RPL9, SH3BP5, PPP1R3B, CTDSPL, SLC9A8, CABLES2, MED20, LSM4, EEF1AKMT1, GLCCI1, NRIP3, PNP, SPINK4, ATG4C, SLC9A7, HEATR5A, PDSS2, GIMAP8, PHF5A, WASF1, NKIRAS2, TRADD, B9D1, PIGP, SMC2, LY96, WDR88, DTNB, ECHDC1, PARG, VPS8, IRF2BPL, GGH, ZSCAN20, MEGF8, FAR2, BACH2, DOK3, DGCR6, SCGB2B2, SHLD1, SERPINI2, RHOF, PLCD4, RIPOR2, SLC19A2, CDK16, TRANK1, EIF2B3, NR1H2, ABCA1, TIMM17B, NR4A2, MAPK7, CCDC157, PIP4P1, HDAC9, NLRC4, RBM48, APAF1, PRICKLE1, PRMT9, PDCL3, ASTL, ZNF628, MFSD8, SLC15A2, FARS2, CEACAM21, ARRDC5, TTBK2, PEAK3, MN1, PANX2, BTG3, MAFG, AVIL, PMPCB, KLHL21, PPM1H, SKI, DAAM1, MAP7D2, RTN1, ZNF865, FKTN, SERPINB2, COQ8B, FLACC1, RHBDL3, FAM114A2, ECHDC2, COMMD4, MAP1S, TELO2, SIRAL1, DPCD, BMP6, XAB2, CD300A, IL36R, SEMA6B, FADD, RABEPK, PRIMPOL, SLC46A2, DCTN3, PRDM11, TTC5, AK9, ALDH16A1, PLPP3, FADS3, TRIB3, ATG2A, ACSL3, EXOSC6, CEP126, GEMIN6, TIAM1, PRR5L, CCDC77, ZDHHC16, ZNF668, GNAL, JMJD6, DGLUCY, DLAT, SCAPER, RHOH, MOB4, SLC7A11, TRAF7, TMEM88, TENT5C, RELT, TRMT1L, ZBTB20, PPP1R21, SDF2, RAD9A, MEX3C, CABYR, DNAJB9, RAMP3, LAPTM4B, HMGB3, SCAMP4, RHBDD2, CCDC32, WASHC3, MZT1, ATG101, GPR141, EIPR1, RAD1, ZMYM1, NUAK2, AMOTL1, TMTC3, EPAS1, AGAP2, HERC6, MAD2L2

Column: mmc2.xlsx-DEG_EnCa_TEMO_vs_Mo-Unnamed_1
Caption: compared with Mo (543 upregulated and 322 downregulated; false discovery rate [FDR] ≤ 0.05, **Table S1**)  Table S1. TEMo RNA Seq Data and Signature, Related to Figure 1
Genes (848): DNAJB9, UBALD2, PIP4P1, CCR2, METTL2B, EPN1, POC5, DROSHA, HDAC11, ZNF319, EEF1AKMT1, PEAK3, AGAP2, PNPLA4, MYLIP, SEPHS2, YOD1, TNFRSF21, PI4K2A, IPCEF1, ZNF628, PRR4, PDE4A, ABCD1, CRYBG2, BMP6, XKR8, RAD9A, RELT, AMZ1, BTG3, CARMIL1, DLGAP1, WDR49, ABHD17B, BATF3, MFSD8, PITPNM2, SLC9A9, EPAS1, TK1, SLC10A3, NR4A2, CDS1, IMPG2, ZNF687, TNFRSF12A, FASTKD4, VPS50, MAFG, AUTS2, TTC5, SLC40A1, ARHGAP24, ZBTB39, MUTYH, ZFP64, TAMM41, GABARAPL1, FADD, PDE2A, LTBP3, SETD9, SMC2, SLC25A17, THBS1, DCTN6, PON2, GNA13, RNF152, NKIRAS2, HEATR5A, UBE3B, GPBAR1, RALGPS1, FYB1, AMZ2, DGAT2, COBLL1, DEXI, TLE3, TTC27, HMGB3, TANGO6, CD82, SMOX, STXBP4, DENND5B, EIF2B3, ZNF366, PHF13, ZNF66, RABGAP1L, ABCG1, KATNBL1, CPED1, MZT1, DNAJB2, R3HDM2, PIBF1, MSRB1, ADARB1, INSL6, TLE1, TBCK, ZFPM1, ADPRH, RRP1, AKIRIN1, CXCL16, HMCES, FOLR3, ACTR3B, FAM114A2, NFKBIB, MYCL, DBR1, TMEM168, CHD7, SLC35A1, BCL7A, FASTKD1, MCF2L2, CYBC1, TRANK1, MBD5, FARS2, SLC2A3, MAP1S, CTTNBP2, CNTF, CFAP45, FRMD4B, ZNF862, ANAPC2, GIMAP8, XAB2, SSH1, POFUT2, VPS72, ZBTB24, DPYSL3, SLC9A8, NLN, SDF2, ZFP90, C14orf119, SLC19A2, FHOD1, TPST1, PDCL3, GNAL, RDH11, DPY30, BASP1, LRP11, KLB, SPRED1, CAD, RHBDL3, SOWAHC, CENPP, TRMT13, GIMAP5, NOCT, DNASE1L1, SMPDL3A, JMJD6, GPX3, SFXN2, ZPR1, GPR35, ZC3H12A, TBC1D7, DNAH17, GPR75-ASB3, OSM, SLC7A11, TEFM, SBDS, CBR4, ATG4C, CLEC1B, BBS10, ERRFI1, SMAD1, IL1R1, HNRNPA0, MYO10, AAMDC, PLIN2, PPBP, MAD2L2, ARL4A, SMARCD1, PTPN4, HNMT, ANAPC7, C5, ASTL, MMS22L, PREB, PDLIM7, KCNC4, OAT, TRIM27, USP11, EPHB2, GYPC, LMF1, KBTBD8, PHF5A, TRIB3, ABCA1, ERMP1, BRI3BP, PLPP3, CRYBG3, DIO1, TENT5C, CDIP1, COMMD4, CBLL1, HGF, SLC6A16, MN1, ZNF439, BLNK, DUT, NR1I3, KCNIP2, TRMT1L, ZSCAN20, SCD, SKI, COL23A1, ELK1, LPAR1, CTNNAL1, SLC4A8, TVP23A, KPNA2, NRIP3, TOP1MT, RBM38, SPATA7, STARD13, TRAPPC12, PPIF, ITPKC, THRA, CAB39L, KCNE1, ZNF569, TMEM88, SETBP1, ACSL3, TRADD, CD151, AOAH, SLC46A2, FAM185A, TMA16, FRS3, RIPOR2, BECN1, CDKN1A, ARL4C, NEIL3, EGR1, GAS2L3, GIMAP7, CHEK2, RSPH9, NOPCHAP1, NANOS1, BEX4, PRIMPOL, JAG1, MELTF, FAM89A, METTL4, ZNF865, MCOLN1, PPOX, OTUD7A, NUAK2, ZNF573, RGPD8, ST6GALNAC6, TMEM209, ZEB1, ARL17A, CNTD1, WNT2B, PDE7B, DNAJC19, XAF1, NUP37, MAPK8IP1, DOK3, AK9, PLCD3, DGAT1, AIG1, DGLUCY, OAS1, LYAR, TREML4, NAB2, MEGF8, TIAM1, PSPH, DPH6, SLC30A6, GRIK1, STX17, RAB20, EPB42, SMTNL1, RHOF, POU6F1, ITGAE, CAPN8, PKIG, CX3CR1, CD9, ULK1, TRIM5, ESAM, NSUN6, URGCP, EXOSC6, DLG4, GCNT2, KIF20B, ATP13A3, IPO11, PRR5L, SLC2A1, TMEM132A, TMTC4, VPS8, FLACC1, IDNK, SPATA2, ITGB6, SLC15A2, TRAF7, RACGAP1, SERPINB2, TFE3, PLD2, TTC39B, MARCHF1, GALK2, SKAP2, CD109, KIAA1328, ASB6, RETREG1, CELA2B, RHOBTB1, DZANK1, TMEM121B, TTBK2, HORMAD1, FZR1, SCAND1, C1orf198, NINJ1, DUSP6, RSAD2, CFL2, ZNF331, USP40, FOSL2, ZSCAN5A, BAG3, TMEM255B, USP13, CFAP44, PNP, SHLD1, SH3YL1, IER3, PIGN, METTL22, ABLIM1, CABLES2, PHLDA1, TMTC3, FAR2, COA3, FSD2, SPINK4, QPCTL, SYNJ2BP-COX16, RCE1, ITGAV, GBP1, ZBTB20, CYSTM1, ZER1, PDE4B, LEPR, GGCT, LSM14B, TELO2, TMEM52B, C10orf88, L3MBTL4, TFCP2, HDAC9, SH3BP5, PPP1R21, MINK1, AK4, SCGB2B2, DAPP1, PRNP, PRICKLE1, CA2, ZNF721, MAPK7, ANGPT1, LAMB3, DLAT, ZXDB, JAK2, TNS1, ULK2, PARG, COA4, ZNF701, ALK, CEP126, PLCD4, C5AR1, H2AC21, MEX3C, ATP10D, PMPCB, ADGRG3, PRKACB, PIGM, MNMIP1, WASHC3, LAPTM4B, PPARD, FAM13A, TLDC2, SNX24, EMD, C5orf58, MOSPD2, HMG20B, IL36R, TMEM117, ZNF518A, SKA2, TRMT11, RNASEL, BCL9, SLC9B2, DUSP5, BIN1, AVEN, SUV39H2, NECTIN2, PRSS12, RHOH, TGIF1, ACYP2, DUSP7, PMS1, NCDN, TMEM131L, PPP1R3B, FURIN, KNDC1, DGKG, HVCN1, NSUN7, PIK3IP1, RHBDD2, DEUP1, PAXIP1, ABCA10, ZNF510, MPP7, CSTF3, SYN1, PSMC2, CPLANE1, TAS1R1, BCL2A1, SDCBP2, LHFPL6, CASP9, ANKRD26, WDR18, SMAD7, GNAT2, CLUH, CD180, MRPL55, CNIH1, ZNF138, GATD1, ADCK1, SNAI1, COQ8B, CCDC77, MOAP1, RAD9B, ECHDC2, GLCE, PRIM1, PMEPA1, MIEF2, SRBD1, STAU2, NKD1, INPP5A, SCAPER, ECHDC1, SCUBE3, TCEAL3, SH3BP1, DPCD, CACNA2D4, KCNJ15, HIKESHI, DHX40, ARRDC3, KREMEN1, APBB1, SYTL3, INTS7, SNX10, ZNF90, CD99L2, MYDGF, BCAT1, MNDA, CDK2AP1, RIT1, RBM48, SAMHD1, ZNF704, CLBA1, DYNLL1, AFG2A, RAB37, TRPM2, IFT54, CD163L1, PMP22, CXCL8, DOCK4, NR1D1, KATNAL2, LRRC69, SEMA6B, ST6GAL1, OSBPL1A, TUFT1, MRPS31, AOC2, HOMER3, SCLT1, RAD1, MEF2D, GARNL3, IRF2BPL, PDSS2, CEACAM21, TAF1C, NFYA, SCARF1, VDR, SCAMP4, RABEPK, TRAPPC14, ADAMTS17, ATP1B1, GGH, CNTLN, RTN1, SLC1A2, ERI3, FCGR2B, CDK16, CTDSPL, TREML2, ODC1, TIMM17B, FADS3, SLC30A4-AS1, UST, DCAF11, OTUB2, ENOX2, AKR1E2, LY96, TLNRD1, SIRAL1, KLHL21, DAAM1, ETV3, GEMIN6, SREBF1, TTC31, SERPINI2, CCT2, UPB1, ADORA2B, IQCK, ENG, ARHGAP22, LCLAT1, METTL15, MOB4, LSM4, SLC35B3, C1orf56, CDC42EP2, ZDHHC16, HOMEZ, PIM2, IRAK2, MTHFD1, DDX10, PPARG, HDGFL2, WDR88, CCRL2, ASCC3, ARPC5L, TBC1D16, STEAP4, LACC1, KLF12, DTNB, UTP14C, POC1A, RNLS, RIGI, SDC3, CD244, HFE, FCAR, FSD1L, TMCC3, EIPR1, FKTN, FBXO32, VAT1, CAMK2D, KLF10, LDAH, MLLT1, APCDD1, RTTN, XRCC4, SLC27A5, NHSL2, CABYR, EIF2S2, CEP72, KIFC3, MANSC1, DENND11, SMUG1, MED20, RWDD1, TBX19, GLCCI1, TMTC2, CAMKMT, RAD52, PLAUR, KBTBD7, RARG, FADS2, TFB1M, ANXA4, COL7A1, TMEM64, RIC8B, SMAD6, UGDH, AFG1L, ACTN1, ZNF408, MREG, CCDC191, CASP8AP2, ABHD17C, SLC29A1, SLC5A9, MCEMP1, RALA, MESD, BACH2, HERC6, CPEB2, RASGRP3, NLRC4, PANX2, PIGP, CLDN15, TTC13, BHLHE40, ANKH, ATG4D, ARID5A, LMTK1, C2CD2, SIK1, TNNT3, PIGU, PTPRO, MAP2K5, CIITA, CD69, LLGL1, SAMD9L, SPACA6, SLC9A7, MTHFD1L, GPR141, TAFA2, FGFR1, ARRDC5, CXCL2, NDRG2, LZTS2, DSE, RAMP3, ATP2A3, APAF1, UMAD1, DGCR6, RPL9, SLC2A9, DYNC2LI1, FRMD3, ZFP3, JPH4, SGO2, ZNF235, LRRC41, BCAR3, TBC1D4, PPM1H, RMI1, CCDC32, MAP3K8, TCF7L1, SCYL3, DYRK1B, CD300A, TTLL11, ATXN7L1, PRMT9, STK39, STARD5, PROCA1, NATD1, ORC5, LARS1, APBB2, B9D1, DIXDC1, BEST1, EOLA2, USP36, RGP1, TRIM44, NR1H2, PRMT7, NR4A3, BTG1, COPG2, S100Z, CD1E, ZNF678, CPPED1, POMGNT2, VEGFA, BRPF3, EML2, IQCJ-SCHIP1, MAP7D2, ANO10, CHM, HNRNPA1L2, GAPT, SPATS2L, ABCD4, ARL8A, AVIL, RGS14, DCTN3, SLC38A6, HMGA1, SLC25A37, ALKBH3, SORCS2, TMEM60, CCDC157, PGCKA1, E2F2, TRMT2B, PRDM1, MYOF, MICALL2, ARRDC2, PGS1, RFLNB, ATG101, ZMYM1, CYP3A5, ALDH16A1, CEP70, TTI2, PPFIA4, TUBB2A, CXCR4, RUNX3, ZNF668, AKIP1, SCML1, KLHL12, ZRANB3, AACS, AMOTL1, WASF1, VPS45, OLR1, CMKLR1, DDX60, TBC1D30, ZNF622, ATG2A, PRDM11

Column: mmc2.xlsx-DEG_Non-Classical_BrCA_vs_Norm-Table_S1_related_to_Figure_1
Caption: compared with Mo (543 upregulated and 322 downregulated; false discovery rate [FDR] ≤ 0.05, **Table S1**)  Table S1. TEMo RNA Seq Data and Signature, Related to Figure 1
Genes (118): MACO1, IRAK2, MSRB2, CERK, ZNF195, SEMA6B, NLN, ZFPM1, PPFIA4, SLF1, PHYKPL, CEP83, C21orf91, PMEPA1, FBXL4, ENG, PPP4C, ADCY7, SERPINI2, FAXDC2, NHSL2, IKBIP, SCD, SUB1, USP40, TYMP, PPARGC1B, KCNG2, APLF, FANCC, DIXDC1, ACAP1, ZNF577, LAPTM4A, SDC2, LY96, EEIG2, SHOC1, BCAS3, PLD1, HDHD2, FAM171B, SSBP3, MAMLD1, PPP1R16B, SMC2, MBOAT2, TNFSF10, TFEC, IMP3, ECHDC1, ZNF440, ARL13B, ANKLE1, SEMA4B, PRR4, DOP1B, KIFC3, PTCD3, ANKRD46, ST6GAL1, DPY19L3, ARID3B, EAF2, STAMBP, TASOR, MN1, FAM114A2, MYO9A, HACE1, GALNT6, USP45, CFDP1, DHRS3, IRF3, CCDC92, HAL, VPS35L, NAGA, ABHD18, HVCN1, PLEKHA8, LGMN, ABCC5, INTS7, MYO10, ARMC2, GNA13, PMP22, ARL11, RASGRP3, ZNF76, TACC1, ABHD10, SYNJ2BP-COX16, SETDB2, FGGY, AIG1, TNFRSF21, TOMM40L, SLC22A16, BCAR3, CD109, POT1, GATAD1, TBCEL, VPS50, PPID, APOL2, RNF175, SLC1A2, EDEM3, YES1, TXNDC16, ERVH48-1, DNAJC19, COPG2, FASTKD1

Column: mmc2.xlsx-DEG_Non-Classical_BrCA_vs_Norm-Unnamed_1
Caption: compared with Mo (543 upregulated and 322 downregulated; false discovery rate [FDR] ≤ 0.05, **Table S1**)  Table S1. TEMo RNA Seq Data and Signature, Related to Figure 1
Genes (119): RNF175, ERVH48-1, TBCEL, ABHD18, KIFC3, FAXDC2, LGMN, GNA13, TNFSF10, PPP1R16B, LAPTM4A, POT1, TOMM40L, IKBIP, PLEKHA8, DIXDC1, ANKLE1, BCAS3, ABHD10, MYO9A, SLC1A2, PPARGC1B, BCAR3, RASGRP3, NLN, ARL13B, DNAJC19, SMC2, MN1, SUB1, PMP22, EAF2, VPS35L, ST6GAL1, ABCC5, ANKRD46, SDC2, CD109, TNFRSF21, FGGY, ZNF76, SERPINI2, VPS50, ECHDC1, MBOAT2, PRR4, GALNT6, ARID3B, PTCD3, ENG, SETDB2, PMEPA1, MYO10, MACO1, FASTKD1, SEMA4B, FBXL4, STAMBP, APLF, TACC1, TASOR, MAMLD1, PHYKPL, HAL, SYNJ2BP-COX16, DOP1B, NHSL2, TYMP, EEIG2, CERK, C21orf91, CEP83, SLC22A16, INTS7, CCDC92, EDEM3, HACE1, FAM114A2, IRAK2, SHOC1, PIP4K2B, MSRB2, FANCC, PPID, DPY19L3, IRF3, ZNF195, SEMA6B, FAM171B, YES1, IMP3, PPP4C, COPG2, APOL2, PPFIA4, ADCY7, HDHD2, ARL11, USP45, KCNG2, PLD1, ZNF440, SSBP3, GATAD1, HVCN1, TFEC, USP40, SCD, ACAP1, NAGA, ZFPM1, ZNF577, SLF1, DHRS3, ARMC2, CFDP1, TXNDC16, AIG1, LY96
